Paper: PMC8261504 (part 151 of 183)
Source: Rummagene, which extracts columns of genes from supplementary tables. Genes are given as human symbols even where the study used another organism, and not in the table's order.

Column: ADVS-8-2101458-s006.xlsx-S_Table_8_1_TCGA-Unnamed_287
Caption: Supporting Table 8.1  Click here for additional data file
Genes (358): ABCG4, ABHD11, ACAA2, ACO1, ACO2, ACSL1, ACSL3, ADAMTS12, ADAT2, ADI1, AJAP1, AKR1E2, AKT1S1, AMPD1, ANAPC1, ANKLE2, AOX1, ARAP2, ARHGAP1, ARHGEF1, ASAP2, ASF1B, ASPN, ATF7IP, ATP5F1D, ATP5MJ, ATP8B4, AZIN1, B3GNT7, BARX1, BCAS1, BHLHE40, BICD1, BMAL2, BRCA2, BRIX1, BSCL2, BTG2, BTG3, BTN3A1, C18orf21, C3AR1, CACNA1A, CACNB2, CAMK1G, CAMTA2, CBFB, CCDC198, CCM2, CCN2, CCNG2, CCT8, CDCA2, CDCA3, CDH18, CEBPB, CENPW, CEP43, CFAP20, CFAP52, CHD9, CHRDL2, CIRSR, CKS2, CLIP4, CLU, CMTR1, CNOT12, CNOT3, COL16A1, COL5A1, COX14, COX17, COX7C, CRB1, CRYBA2, CTSH, CXCL1, CYRIA, DACH1, DCLK1, DDR2, DIMT1, DKK3, DLX3, DNAAF11, DNAJC6, DPY19L2, DTYMK, DUOX1, DUSP8, DVL1, ECE2, EIF1, EIF3H, EIF4B, ELF5, ELOVL5, ENG, ENPP4, ENSA, EPB41L5, EPHB3, ETFDH, ETV5, EWSR1, FAM20A, FAM89A, FBXL3, FEZ1, FGD5, FGF11, FHAD1, FKBP10, FOXA2, FSTL1, GABARAPL1, GALNT4, GGH, GJD2, GLIPR2, GLIS3, GMPPA, GOLGB1, GOSR1, GPM6B, GRIPAP1, GSTCD, GSTP1, GTF2H3, GYS1, HAAO, HADHB, HAGH, HCK, HCRTR2, HDAC1, HDAC9, HES4, HIF1A, HIPK2, HNRNPR, HNRNPU, HSPA8, HTR7, ICA1, IER5L, IFI27, IGFBP4, IRS2, ITPKB, KCNG4, KDELR3, KIF20B, KIF23, KIF3B, KPNA2, KPNA4, KRR1, KRT23, KRTAP13-1, KRTAP15-1, LASP1, LENG1, LGMN, LHX1, LHX2, LIMCH1, LIPA, LMO2, LPCAT2, LRRC34, LRRC8C, LRRFIP2, LSM7, M6PR, MAGOH, MAPK7, MAPKAPK2, MARCKSL1, MCM4, MDFI, MEF2D, METTL25B, MGLL, MIGA1, MLLT10, MMP19, MPHOSPH6, MRPL28, MSN, MYL10, MYL12A, MYL5, MYOD1, N4BP2, NATD1, NCAPH, NCBP1, NDEL1, NECAP2, NFE2L2, NFIX, NFKBIE, NHLH2, NKG7, NLGN4X, NONO, NR3C2, NRP1, NSL1, NUDCD2, NUDT3, NUFIP2, OAT, OLR1, OR10X1, OR11A1, OR2J3, OR4F3, OSBPL7, P2RX3, PCSK9, PCYOX1L, PDCD6, PDE1A, PDE9A, PDIA4, PGS1, PHF21A, PIK3CB, PIK3R1, PITPNC1, PIWIL4, PKN1, PLA2G15, PLCD4, PLD2, PLEKHF2, PNMA8A, PNRC2, PPARGC1A, PPP1R3C, PPP2CB, PPP2R5B, PRC1, PRKACB, PRSS23, PRSS8, PSMD12, PSMD6, PSMF1, PTH1R, PTK6, PTPRA, PURA, RAB13, RAB15, RAB3IP, RAB4A, RABAC1, RALA, RASSF10, RBM42, RBMS3, RECK, RECQL4, RFC2, RFC5, RHOA, RHOB, RNF121, RPA3, RPL22, RRP1B, S100A2, SAE1, SAXO6, SCHIP1, SCLY, SDHA, SDHC, SEC11A, SELENOP, SERPINF2, SERPING1, SESN1, SGK3, SHD, SLC2A4RG, SLC2A5, SLC35B1, SLC5A1, SLC7A1, SLC9A1, SLC9A3, SMAD5, SMARCA2, SMARCD3, SNU13, SORBS2, SPARC, SPC25, SPOCK2, SPRY2, SPTBN1, ST7, STARD5, STARD7, STK10, STK32B, STON1, SUB1, SYCP2L, TAF9, TFF2, TFG, THBS1, TIMM8A, TIMP2, TIMP4, TMCC3, TMED2, TMEM14A, TMEM8B, TMEM97, TMX4, TNFRSF9, TNIK, TNPO1, TPM2, TPR, TRAPPC11, TRAPPC2, TRHR, TRIM21, TRIM6-TRIM34, TRPV6, TSKU, TSPAN13, TTYH2, TUBA1B, TYW1, UBE2E3, UBLCP1, UBQLN4, UCHL5, VARS1, WDR35, YPEL5, ZNF239, ZNF280B, ZNF281, ZNF354B, ZNF426, ZNF43, ZPR1, ZSCAN10

Column: ADVS-8-2101458-s006.xlsx-S_Table_8_1_TCGA-Unnamed_288
Caption: Supporting Table 8.1  Click here for additional data file
Genes (362): ABCG5, ABHD13, ABHD4, ACAN, ACAP1, ACTR2, ADAM22, ADCY8, ADGRG6, AFG2B, AK1, AKAP11, ALDH2, ALPI, ANAPC10, ANXA2, ANXA4, AOC2, AOX1, APOH, APPBP2, ARID5B, ARL6IP5, ASCL2, ASF1B, ATP1A2, ATXN7L3B, AUH, B4GALT5, BCL2A1, BICD2, BMPR2, BRAF, BST2, BTBD9, BUB1B, BYSL, C1orf122, CA12, CASP1, CBLN2, CCL26, CCND2, CCNE2, CCNT2, CD14, CD1D, CD40, CDK7, CDON, CDT1, CEBPA, CERS2, CFAP276, CFH, CIP2A, CLPTM1, CLSPN, CMA1, CNEP1R1, CNOT1, COMMD1, COX4I1, CPOX, CPS1, CSF2RB, CSN3, CUTA, DAPK3, DCAF12, DGKZ, DLD, DNAJB4, DPH3, DRC2, DUSP1, DYRK1A, ECHDC2, EFNA5, EHD1, EMP3, ENPP2, EPHA2, ERH, ERO1A, EZH2, F10, FAM120A, FAM20B, FKBP5, FMO5, FN1, FRMPD2, FTL, FUS, FXR1, GABRP, GAGE1, GALNT13, GAS6, GATA2, GATA3, GDNF, GEM, GLT8D1, GOLGA7, GORASP1, GPC1, GPR152, GSK3B, GTF2B, H1-5, HACD3, HBZ, HEY1, HIF1A, HIP1, HK2, HLA-DOB, HMGN4, HOXA10, HOXA9, HSD17B12, HSP90AA1, HTR1B, IDH3G, IDO1, IGDCC4, IGFBP2, IL13RA1, IL17C, IL17D, IL17RB, IL9R, IPCEF1, IRAK1, ITGB5, JAK2, JAM3, JMJD4, KAT8, KCNAB2, KCNB2, KCNK5, KCNMB4, KCNN3, KDM6A, KHDRBS1, KHSRP, KIAA1143, KIAA1217, KIAA1671, KLHL23, KRT18, LAMB3, LBP, LGALS13, LRRC17, LRRC61, LRRCC1, LY6E, MAGOH, MAN1A2, MAP4, MARVELD2, MCM3, ME3, MED11, MEGF9, METAP1, METTL9, MFGE8, MGA, MRE11, MREG, MRM2, MRPL48, MS4A4A, MSH6, MTHFD2, MVP, MYADM, MYB, MYO7A, NAA38, NCAPD2, NDUFA12, NEDD9, NMNAT2, NR2F1, NRAP, NRDE2, NRGN, NRK, NUP210, NUPR1, OLFML2A, OR10H3, OR14J1, OR4E2, OR6K2, OSBPL1A, OSBPL8, P2RY10, P4HA1, PAIP1, PARP9, PCSK1N, PDE10A, PDK4, PGAP4, PHB1, PHLDB2, PIAS1, PIK3C3, PIK3R2, PINK1, PITHD1, PLCL2, PLEKHO1, PLIN1, PM20D1, POU4F2, PPARD, PPP1R13L, PPP2R1A, PPP2R5C, PPP3CC, PRAF2, PRDX1, PRKRIP1, PRPH, PRPS1, PRSS8, PRTN3, PRXL2A, PSMB5, PSMD1, PSMD13, PTGER3, PTH2R, PTPN12, PUS7, RAB4A, RAB5B, RAC2, RAD51, RAPGEF2, RBPMS, RCAN3, RDH10, REPIN1, RGS16, RGS19, RHOA, RIN2, RMI1, RNASE6, RPL23, RPL23A, RPL37, RPL41, RPS14, RPTN, RREB1, RSPO2, RSRC1, RWDD1, S100A3, SART3, SASS6, SCPEP1, SEMA3C, SEMA4A, SGCG, SHMT1, SHPK, SIX3, SIX6, SKP2, SLC12A8, SLC14A2, SLC17A5, SLC25A25, SLC27A2, SLC2A4RG, SLC6A1, SMAP1, SMC4, SNAP23, SORD, SP110, SPARC, SPINK4, SPOCK3, SPON1, SPTBN1, SRD5A2, SSTR1, STIP1, STK11IP, SUPT16H, SYDE2, TAF15, TBC1D9B, TCEAL2, TCERG1L, TCTA, TFAM, TGFB1, THY1, TLCD1, TM7SF3, TMC5, TMC6, TMED5, TMEM243, TMEM248, TMF1, TMOD2, TMPRSS6, TNFAIP2, TNFRSF19, TNFSF14, TOP2A, TPM1, TRIM22, TRIM27, TRIM28, TRIP13, TRIT1, TSHB, TSPAN1, TSPAN31, TUBA4A, TUBD1, TXLNA, TXNDC15, TXNRD1, UBD, UBE2D2, UBE2V2, UBXN2A, UGDH, UTP25, VAPB, VEGFD, VIPR1, VOPP1, VSNL1, WDFY3, WDR74, WFDC2, WWP1, YARS2, YWHAZ, ZBED2, ZBTB3, ZC3H7B, ZMPSTE24, ZNF343, ZNF658

Column: ADVS-8-2101458-s006.xlsx-S_Table_8_1_TCGA-Unnamed_289
Caption: Supporting Table 8.1  Click here for additional data file
Genes (353): A4GALT, ABCG8, ACSL5, ADCY9, ADIPOQ, AGT, AIM2, AKAP9, ALCAM, ALDOA, ALDOB, AMELX, ANGPTL1, ANKRA2, ANLN, AP4E1, APLP2, APOC1, AQP9, ARC, ARL2BP, ATF4, ATG101, ATP1A1, ATP1B1, BACH2, BDKRB2, BEND4, BKGD, BLM, BLVRA, BSG, C1R, C1RL, C4orf46, C8orf48, CA2, CCDC22, CCDC85A, CCT8, CD55, CD82, CD83, CD9, CDC123, CDC45, CDH16, CDH2, CDKN3, CELF1, CGAS, CHEK2, CHORDC1, CHRM3, CHST15, CLDN10, CLDN7, CLEC2B, CMC2, CNRIP1, COL2A1, COL6A1, COMMD7, COX7B, CPNE5, CREB3L2, CSPG5, CSTF3, CTSS, CUL4A, CXCL14, CXCL16, CXCL9, CYBC1, DACH1, DAP, DCAF11, DCC, DCLRE1B, DGKZ, DHFR, DMXL2, DNAJA1, DNAJB4, EFHD1, EHHADH, EHMT2, EIF2S3, EIF5A2, EIF5B, EMCN, F2RL1, FAM133B, FAM20C, FAM216A, FAM89B, FARS2, FASLG, FBXL16, FGF2, FKBP5, FLRT3, FOLR1, FOXC1, FUT2, FZD5, FZD6, GALNT14, GCG, GEMIN8, GINS4, GLIPR1, GLUL, GNA14, GNG13, GNG8, GNL1, GNMT, GORASP2, GOT2, GPHRB, GPR27, GRIK2, H3C7, H4C11, HADH, HGF, HLA-DOA, HNRNPK, HNRNPU, HOXA1, HPF1, HPGD, HSPA12A, HSPA1L, HSPA9, HUS1, IDH2, IFI44, IFIT3, IFT20, IL11RA, IL13RA1, INPPL1, INTS15, IPO5, ISG15, IVD, KANK4, KCNAB2, KCNE4, KCTD6, KIF11, KIF16B, KISS1, KIT, KLF17, KNG1, KRIT1, LCORL, LLGL2, LOX, LPCAT4, LRRC23, LY6E, LY75, LYPD1, MAN2A1, MAPKAPK3, MARCKS, MCC, MCM3AP, MCM9, MEF2D, MELTF, MIA3, MIOS, MRM3, MRPL3, MS4A3, MS4A7, MTAP, MXI1, NAB2, NBEA, NCAPH2, NDRG1, NDST2, NDUFS3, NEDD9, NEK2, NEMP1, NFKBIA, NME7, NPTXR, NR2F2, NUP58, OCIAD1, OIT3, OLIG1, OR10C1, OR10G3, OR10Z1, OR4D1, OR52E4, ORMDL1, PAICS, PAK2, PARPBP, PAWR, PCDH10, PDAP1, PDCD5, PDE3B, PDE4B, PDGFRB, PDHX, PDLIM3, PEA15, PELI1, PERM1, PEX19, PFDN1, PGPEP1, PHB1, PHETA1, PI3, PLA2G4A, PLAC1, PLAC8, PLAUR, PLCH2, PLCL2, PLTP, PNP, PODN, POLR2J, PPARD, PPIF, PPM1A, PPP2R5D, PPWD1, PRDM16, PRKAA1, PRPS1, PRPSAP2, PSMF1, PUDP, PUM3, QKI, RANGAP1, RASA1, RASSF7, RECQL4, RELN, RERE, RET, RFK, RFX5, RGCC, RGS12, RGS2, RHEB, RIN1, RNASET2, RNF146, RNGTT, ROBO3, RPL11, RPL22, RPL24, RPS24, RRAD, RREB1, S100A4, S100A8, SCFD2, SCHIP1, SEH1L, SEL1L3, SEMA3B, SEMA4B, SESN1, SFXN1, SGK3, SH2D2A, SH3BGRL3, SH3RF1, SHMT1, SIDT2, SKIC2, SLC36A1, SLC9A8, SNCA, SNRNP200, SNRPD2, SOX9, SPARC, SPON1, SPOP, SPRED2, SREBF2, SRGN, SRR, ST3GAL1, ST3GAL6, SYT5, TACC1, TAF1C, TEPSIN, TFDP1, TGFB2, TIMP2, TMEM167B, TMEM200A, TMPRSS2, TMSB4X, TNF, TNFSF13, TNRC18, TNS4, TOP2A, TP53BP2, TRIM13, TRIQK, TSHR, TTC28, TUBB, TXN, TYMS, UBE2D1, UBE2J1, UHRF1, UQCRC1, UQCRFS1, VMA12, WDFY1, WDR91, WSB2, YIPF4, YPEL5, ZFP1, ZFP14, ZFP36L1, ZFP36L2, ZFP69B, ZMYM2, ZNF333, ZNF469, ZNF557, ZNF7, ZNF787, ZNF831

Column: ADVS-8-2101458-s006.xlsx-S_Table_8_1_TCGA-Unnamed_290
Caption: Supporting Table 8.1  Click here for additional data file
Genes (353): ABLIM1, ACER3, ADAM12, ADAM15, ADCY4, AFM, AK3, ALOX15, AMER3, ANAPC5, ANKRD46, ANXA1, ANXA6, AOPEP, AP1M2, APCDD1, APLP2, APOBEC3B, ASCC3, ASIP, ATF5, ATP1A1, ATP6AP1, BACH1, BAD, BCAT1, BCL6, BCO1, BHLHA15, BICD1, BLOC1S2, BOP1, BRCA2, BTG2, C4orf50, C5, C9orf85, CADM1, CADPS2, CASP1, CASTOR1, CCN4, CD3D, CD53, CDC123, CDC45, CDKN1C, CEACAM3, CELSR2, CER1, CFP, CHCHD1, CHMP2B, CLCN3, CLDN1, CLDN7, CLDND1, CLP1, CLSPN, CMPK1, CNOT11, CNTN2, COX6C, CPD, CPM, CREBBP, CROT, CTBP2, CTDP1, CTPS1, CTSB, DACT2, DCTN3, DDX46, DEFB129, DFFA, DGKH, DHFR, DHRS9, DIPK2A, DLGAP5, DLK2, DNM1, EDN1, EIF1AY, EIF4A1, EIF4G3, ENO1, ENO2, ENPP4, EPB41L2, EPHX2, EPOR, EXOC8, EZH1, F2R, FAM20C, FBXO32, FCGR1A, FEN1, FEZ2, FGFR3, FHOD3, FLNC, FNDC3A, FUS, GADD45G, GCC1, GEM, GFI1, GKAP1, GNA12, GON4L, GOSR1, GPR158, GPX1, GRB2, GRK4, GSK3B, H2AC13, H3C14, H4C3, HABP2, HADHB, HBA2, HBB, HFE, HHIP, HNRNPL, HOXA5, HRH4, HSPB1, HTN1, ID2, IDE, IFRD1, IL10, ITGA3, ITIH1, KAT8, KCNH1, KCNK6, KCTD1, KCTD15, KCTD3, KDM6B, KHDRBS1, KIF14, KIF18A, KLF16, KLHL5, KLHL9, L1CAM, LAIR1, LAMP2, LCK, LOXL4, LPCAT3, LRIG1, LRRC23, LRRC4C, LSP1, LTF, LY86, LYLDT1, LZTFL1, MAD1L1, MAG, MAK16, MAP3K3, MAPK3, MAST4, MELK, MGAT3, MGST3, MKI67, MLLT11, MPDZ, MPHOSPH10, MRPL38, MS4A8, MSH5, MTMR7, MUC4, MXI1, NAA40, NAP1L1, NAPRT, NCAPD3, NDRG2, NDUFA5, NECAB1, NECAP2, NEDD4L, NEK2, NENF, NEO1, NET1, NIF3L1, NMI, NOG, NOL10, NOP2, NQO1, NSUN3, NUP205, NUP62, NUP85, NYNRIN, OGFOD1, OR10G2, OR2A2, OR2W1, OR5AC2, PACS1, PAH, PAQR4, PARP14, PCLO, PCMT1, PCNT, PCNX4, PELI2, PFKM, PGGT1B, PGP, PHACTR1, PHLDA3, PIK3CD, PIK3R4, PIM3, PKD1, PKIA, PLAT, PLEC, PLEKHG2, PMM2, PNLIPRP2, PNMA2, PNO1, POLE3, PPM1B, PPP1R2, PRCP, PRIM2, PRKAR2B, PRKCA, PRPF38B, PRR11, PSMA7, PSMD4, QSER1, RAB21, RAB27A, RAB27B, RACK1, RAMP2, REEP5, RFC1, RFC3, RGS2, RHEB, RHOQ, RMND5B, RNASE4, RND2, RNF144A, RNMT, RPL14, RPL26, RPSA, RPUSD3, RRAD, RSU1, S100A5, SASH1, SCG5, SCGB3A1, SCNN1G, SCRG1, SELENOM, SELPLG, SEMA3B, SEPHS1, SERP1, SH3BGRL, SHCBP1, SKIC3, SLC1A1, SLC22A4, SLC23A3, SLC26A2, SLC30A1, SLC44A2, SLC68A1, SLITRK6, SMARCA2, SMPDL3B, SNCA, SNRPE, SPATA18, SPOCK3, SRMS, SRSF8, ST13, ST3GAL4, STARD4, STIP1, STRN4, SUCLA2, SULT1E1, TACR1, TBCE, TBL1XR1, TESC, TEX261, TFCP2L1, TGFA, TGFBI, TGOLN2, THRA, TIGAR, TM2D3, TM7SF3, TM9SF4, TMEM38B, TMSB15A, TNC, TNFRSF11B, TPX2, TRIM6, TRMT5, UBE2G1, UBE2N, UBE2W, USP7, VCAN, VCL, VIM, VIPR1, VPS35, WBP4, WDR83OS, WNT5A, XPR1, XXYLT1, ZAR1, ZFAND3, ZNF107, ZNF473, ZNF518B, ZNF610, ZNG1A

Column: ADVS-8-2101458-s006.xlsx-S_Table_8_1_TCGA-Unnamed_291
Caption: Supporting Table 8.1  Click here for additional data file
Genes (356): AARS1, ABCA12, ABCC10, ABL1, ACADM, ADCYAP1R1, ADGRL1, ADRB3, AFG3L2, AKT2, ALMS1, ALOX12, AMD1, ANAPC5, ANGPT1, ANXA1, ANXA4, APLP2, ARHGAP44, ARHGEF1, ARL5B, ARRB1, ATG5, ATP1B3, ATP5PF, ATP6V0A1, AXL, B4GALT5, BET1, BET1L, BEX4, BID, BLVRB, BMP6, BRD7, BZW2, C10orf120, C19orf12, C1QBP, C5AR1, CALM3, CAMK2N2, CARHSP1, CAVIN1, CAVIN2, CBX4, CCL2, CCL8, CD180, CD4, CD40, CDC42EP1, CDC50A, CDK3, CELSR2, CERS6, CFAP53, CHDH, CLXN, CNNM4, CNOT9, CNTN1, COG7, COL8A2, COX11, COX5A, CREB1, CSNK1D, CSRNP1, CTH, CYP1B1, DDX46, DHODH, DIAPH1, DIP2C, DOCK10, DOK7, DR1, DZIP1, EEF1A1, EEF1A2, EEF1D, EID1, EIF2S2, EIF3B, EIF3M, ELAVL2, ELP5, EMP2, ENPP1, EOMES, EPCAM, EPPK1, ETFDH, EYA2, FAM110B, FAM234B, FAM43B, FANCG, FASN, FBXL12, FBXO25, FCHO2, FEN1, FFAR4, FGFR2, FH, FRMD6, GALNT7, GANAB, GATA3, GATC, GDF3, GDF6, GFRA2, GINS2, GJB5, GLA, GLIS2, GLP2R, GNB4, GRPEL1, GSDME, GTF2H2C, GTF2H3, GTF3A, GYG1, GZMM, H2AC13, H2BC5, HACE1, HAP1, HMGB3, HMSD, HOXB5, HTR1B, HYI, ICAM3, ICOSLG, IFIT2, IFIT3, IGFBP3, INHBA, INPP1, IPO4, IRAK1, ITGA6, JADE1, JAK2, JUP, KCNC1, KCNN4, KNSTRN, LDAF1, LGALS1, LHFPL6, LILRB3, LMCD1, LMNA, LOC389831, LPAR2, LPCAT2, LPCAT4, LXN, LY75, M1AP, MAGT1, MAP3K5, MAPK4, MAPK8, MCCC2, MEAK7, MECOM, MED25, MED6, METTL3, MRPS25, MSH2, MSH4, MTIF2, MUTYH, MX2, MZT2B, NAP1L1, NCAPD3, NCOA3, NDFIP1, NEGR1, NEU1, NFIB, NIN, NIPSNAP1, NOC2L, NPC2, NRAS, NRIP2, NXN, OCLN, ODR4, OR10H2, OR1D2, OR2T1, OR2T5, ORC6, OSGEPL1, P2RX5, P4HTM, PAOX, PARP1, PARP14, PCGF2, PDIA3, PEX11A, PGA3, PHF20, PHGDH, PICK1, PIK3R1, PITX2, PLA2G7, PLAGL2, PLAU, PLPP1, PNLIP, PNPT1, PODN, POGLUT3, POLA2, POLE, POLR2E, POM121, PPID, PPP1R10, PPP2R3C, PPP2R5E, PRDM14, PRIM2, PRIMPOL, PRKCD, PRKDC, PSMC4, PSMD10, PSMD9, PTPRB, PXDN, PYGB, QDPR, RALGAPA1, RALY, RBBP4, RBFOX2, RBX1, RCAN2, RGS2, RHCG, RHOBTB2, RIF1, RILPL1, RIPOR3, RNASEL, RNF44, RNMT, RPL27, RPS23, RPS27L, RRAGD, RRBP1, RSPO2, S100A6, SALL3, SASS6, SCAMP5, SCAP, SCARB2, SCN3B, SDHC, SDS, SERPINA6, SERPINB1, SESN1, SFRP1, SH3GL2, SIAE, SLC12A5, SLC25A4, SLC26A3, SLC2A1, SLC2A2, SLC39A4, SLC7A5, SLX9, SMC1A, SNX5, SORD, SORL1, SPN, SREK1, ST8SIA1, STAT1, STEAP4, STRADA, STXBP6, SYNE3, TADA2B, TAF5, TASOR2, TBC1D2B, TBC1D8, TCF7, TCIM, TCIRG1, TF, THRA, TIMELESS, TJP2, TLE2, TMCC3, TMEFF1, TNFRSF12A, TOR1AIP1, TPM2, TPT1, TRAF5, TRIM59, TRMT10A, TRPC1, TTC5, TTC9, TUBGCP2, TUG1, UACA, UBE2K, UBE2N, UBE2T, UCHL5, VAV2, VBP1, VLDLR, VPREB1, VPS36, VPS4B, VRTN, WDR89, WNT5A, WWP1, XPO6, ZBTB12, ZBTB20, ZC3H12C, ZFC3H1, ZMIZ2, ZNF22, ZNF419, ZNF429, ZNF483, ZNF626

Column: ADVS-8-2101458-s006.xlsx-S_Table_8_1_TCGA-Unnamed_292
Caption: Supporting Table 8.1  Click here for additional data file
Genes (352): ABCA3, ABCB9, ADAMTS3, AGAP3, AKAP13, ALOX5AP, ANKH, ANXA10, ANXA3, AOPEP, AP1B1, AP1G1, AP5Z1, APOC4, ARFRP1, ARHGEF2, ARL6IP1, ARSD, ASPH, ATP2A1, ATP6V1E1, ATP9A, ATXN1, BET1L, BIK, BLK, BLNK, BNIP3L, BTN2A2, BUB3, C2CD3, C8orf33, CA6, CALM2, CAP1, CASP2, CBFB, CCDC191, CCT5, CD1E, CD200, CD320, CD81, CDC50A, CDC6, CDC7, CDH10, CDK15, CENPH, CFAP96, CHEK1, CHL1, CLASP2, CLDN10, CLDN2, CLDN5, CLIC1, COL6A3, CRHR1, CRTAC1, CSF2RB, CTBP2, CXADR, CXCL10, CXCR4, CYP27B1, DAPK2, DAPL1, DCAF15, DCAF16, DCP2, DEPDC1, DHPS, DIMT1, DKK2, DLX2, DNAJB5, DNAJC15, DNAJC21, DOCK11, DPYSL4, DSC3, DTL, DTYMK, DUSP4, EBP, EDIL3, EFNA1, ELF3, ELFN1, ELOA, ELOVL7, EMG1, EML3, EPHX2, ERCC8, ERLIN2, EVA1C, F5, FAM81A, FAR1, FBLN5, FBXL16, FBXO3, FBXW7, FCGR2C, FEV, FGF10, FHIT, FHL2, FOXN1, FOXQ1, G3BP2, GATA4, GCA, GIP, GLS, GMDS, GMPPB, GPR108, GRB10, GRIK1, GSTCD, HAS2, HBS1L, HCN1, HEATR6, HLA-A, HMGCLL1, HNRNPA1, HP, HP1BP3, HPCAL1, HPSE, HTATSF1, ICAM2, IDUA, IL1RAPL2, INAVA, INVS, IPO13, IRAG2, ISG15, ISYNA1, ITGB1BP1, ITPR2, KANSL1L, KCNN4, KIF23, KIN, KPNA3, KRIT1, LAMB3, LAMC2, LANCL1, LAYN, LITAF, LPAR3, LRP1, LRPPRC, MAF, MAPKAPK2, MCM7, MECOM, MEIS2, MEP1B, MGLL, MMP19, MORN2, MPHOSPH9, MPZL3, MR1, MRC1, MRE11, MTMR4, MTRF1, MYL9, MYLK, MYO18A, NAA30, NBN, NCBP2, NCEH1, NFKBIZ, NUF2, OPN1MW2, OR10H1, OR14I1, OR1F1, OR2H1, ORC5, PAX3, PCDH8, PCLAF, PGA4, PHB1, PHF19, PIK3R2, PIK3R3, PIP4P1, PLAUR, PLCG2, PLEC, PM20D2, PMP22, PNISR, PNLIP, PNLIPRP2, PNO1, PNOC, POLQ, POLR2E, POU2F1, PPCDC, PPP1R12C, PPP2R5C, PRPF18, PSAT1, PSEN2, PSIP1, PSMD14, PSMD8, PTEN, PTGR1, PTP4A1, PTP4A2, RALGPS2, RAPGEF4, RARG, RASL10A, RBBP8, RBMS1, RELN, RIBC1, RIDA, RIPOR1, RNF144B, RPL27A, RPL30, RPL32, RPN2, RRM2, RTCB, RUNDC3B, RUNX3, RXFP1, S100A7, SAC3D1, SAMHD1, SCIN, SCN1B, SDC1, SEC61G, SELENOW, SEMA4B, SERPINB4, SERPINE2, SH3BGRL, SIAH1, SIGIRR, SIGMAR1, SIVA1, SKA3, SLC13A3, SLC15A4, SLC1A4, SLC23A2, SLC33A1, SLC38A2, SLC39A7, SLC4A9, SLC52A3, SLC7A5, SMAGP, SMIM7, SMPD2, SNCAIP, SNRPD3, SNRPF, SNRPG, SP1, SPAG5, SPEN, SPINT2, SRGN, SRI, SRP72, SRPK2, SRPX, SSR3, STMN1, STX1A, STX7, STX8, SULF1, SULT1A1, SUMF1, SURF1, TAB2, TAF1D, TAGLN, TBCC, TCFL5, TERF1, TFAP2C, TFDP1, TGFBR2, TIGAR, TMEM33, TMT1B, TNNC1, TNNC2, TNNI2, TOMM40L, TRIM29, TRIM5, TRIM68, TRIOBP, TRIP13, TRMT10B, TSEN54, TSNAXIP1, TSPAN13, TSPAN14, TTC17, TUBA3C, TUBB, TUG1, UBE2G1, USF3, USP12, USP14, VPS37B, VPS54, VPS9D1, WDR3, WDR76, WSB1, WSB2, WWP2, YAP1, YME1L1, ZC3HAV1, ZFTRAF1, ZMYND8, ZNF239, ZNF532, ZNF552, ZNF667, ZNF770, ZNF79, ZNF804A

Column: ADVS-8-2101458-s006.xlsx-S_Table_8_1_TCGA-Unnamed_293
Caption: Supporting Table 8.1  Click here for additional data file
Genes (350): ABHD2, ACAP1, AFDN, AKAP5, AKR1B10, ALAS1, AMMECR1, AMOTL2, AMPH, ANGPT2, ANKRD33B, ANKRD40, ANXA11, ARHGAP5, ARHGEF4, ARMCX6, ASAH1, ASCL2, ASPHD2, ASXL1, ATAD2, ATG12, BAG6, BAIAP2, BCAT1, BCL2L11, BDNF, BHLHA9, BLCAP, C11orf52, C1QTNF1, C1orf54, C3orf62, C7, CA10, CALR3, CAPNS2, CASP8AP2, CAT, CAVIN1, CBX3, CCL20, CCN2, CCNG1, CD34, CD44, CDC45, CDH1, CDH13, CELSR3, CENPE, CENPN, CFAP68, CFD, CH25H, CHD7, CHORDC1, CISD1, CKB, CLEC2B, CLIP2, CLK3, CMAS, CMC2, CMTM7, CNBP, CNOT8, CNTN4, COL17A1, CORO1C, COX7A1, CRTAC1, CRTC2, CTC1, CTSB, CTSH, CXCR5, CYBA, CYP26A1, CYSTM1, DCTPP1, DCUN1D3, DEGS1, DERA, DMAC2L, DNAJB9, DNM3, DOK1, DUSP1, DUSP29, EEF1E1, EEIG2, EFHD2, EIF4B, EIF5A, EIF5B, EMC8, EML1, EML3, EPB41L4B, EPHA3, ERLIN2, ERO1A, ETV6, EXO1, EXOSC7, EXOSC9, FAM133B, FAM168B, FBXO5, FFAR2, FGF19, FLRT2, FOXM1, FURIN, GAS6, GATA2, GATB, GBP1, GDI2, GEMIN2, GLO1, GLRX2, GLUD2, GMCL1, GMPS, GPER1, GPR37, GSTM2, GTF3A, GUCY1A1, H2AC8, HBP1, HERPUD1, HGSNAT, HLA-B, HMGA1, HMGA2, HMGCL, HNRNPR, HOXA1, HOXC13, HPCAL1, HPSE2, HSF2, HSP90AA1, HSPA1A, HSPA8, HUNK, IKBKE, IL6, IL6R, IMPDH2, INHBB, INSYN1, INTS9, ITGA3, KCNA3, KIF20A, KLF6, KRCC1, LARGE2, LARP1, LARP6, LHX4, LIG4, LMCD1, LOXL1, LPAR6, LRP4, LRPAP1, LRPPRC, LRRC37A2, LSS, LY6H, MAP1B, MAP2K4, MARCKSL1, MATR3, MCAM, MCM7, MEF2C, MGAM, MLN, MMP1, MROH1, MRPL12, MRPL57, MRS2, MST1, MTHFS, MTSS2, MUTYH, NDE1, NDFIP2, NDUFA9, NHERF1, NISCH, NONO, NPR1, NPS, NT5E, NTRK2, OGFOD3, OPN3, OR1L3, OR2C1, OR2T2, OR2T27, P4HA1, PAK1, PARD6B, PAX5, PFKP, PFN2, PGA5, PGCKA1, PHLPP2, PI15, PIM2, PJA2, PKM, PLCB4, PLCG1, PLD2, PLEC, PLIN5, PLP2, PLXNA3, PLXNC1, PMEL, POLRMT, POMC, POP7, POU2F2, PPIF, PPP4R1, PRIMPOL, PRRX1, PSAT1, PSG6, PSMB1, PSMB4, PTBP3, PTGER1, PTGER3, PTK2, PTPN7, PTPRE, PUS3, RAB11FIP4, RAB2A, RABEP1, RBM43, RBMS1, RCC2, RESF1, RETNLB, RFC1, RGS17, RIF1, RIMS2, RIN3, RIOK1, RNF13, RPL27, RPL27A, RPL37, RPS10, S100A7A, SCARA3, SCARA5, SEC22B, SEC62, SECISBP2, SERPINA9, SFXN1, SH3BGRL3, SIAH2, SIPA1L2, SIPA1L3, SIRT1, SLC22A1, SLC24A3, SLC25A46, SLC30A5, SLC32A1, SLC33A2, SLC36A1, SLC5A11, SLC5A6, SMARCD2, SNX17, SNX29, SOX3, SPARCL1, SQOR, SSX2IP, STAT2, STEAP1, STEAP3, STK10, SYTL2, TAF1D, TBK1, TEX30, TFRC, TGFB1, TGIF2, TIAM1, TIMM23, TMCC2, TMED7, TMEM178A, TMEM214, TMEM267, TNFRSF12A, TNFSF9, TOMM70, TP53I11, TPBG, TPD52, TPP1, TRAF2, TRIM29, TRIM36, TSPAN13, TUBA4A, TUFM, UBE2D3, UQCR10, USHBP1, UTP20, VAX1, VEGFA, VEGFC, VIL1, WARS1, XKR4, ZBED4, ZBTB47, ZCWPW1, ZNF212, ZNF467, ZNF568, ZNF658, ZNF669, ZNF704, ZNF827, ZSCAN16

Column: ADVS-8-2101458-s006.xlsx-S_Table_8_1_TCGA-Unnamed_294
Caption: Supporting Table 8.1  Click here for additional data file
Genes (354): AAMDC, ABHD4, ACSS2, ADCY10, ADGRB3, AKR1C2, AKR1C3, ALDOC, ALMS1, ANKMY2, ANXA13, AP1AR, APAF1, APCDD1, ARHGEF12, ASCC1, ATP13A3, ATRN, B4GALNT2, BAMBI, BCCIP, BHLHE41, BORA, BTN1A1, C19orf12, CA2, CACNG4, CARD11, CASP8AP2, CBLN4, CCDC77, CCDC86, CCDC93, CCNB2, CCND2, CCT7, CD19, CD207, CD55, CD99, CDC123, CDK1, CEBPZ, CEP192, CIAO1, CILP, CIMAP3, CITED2, CKAP2, CLCA2, CLIC4, CLIP3, CLPTM1L, COL7A1, CRIP1, CRYM, CTSF, CTSS, CYTH4, DACH1, DCAF5, DDAH2, DDR1, DDX46, DECR1, DEFB106A, DIP2C, DIPK1B, DLD, DNAAF2, DNAJB5, DNAJB9, DNAJC18, DPT, DTL, DUSP5, DUSP6, DYNC1H1, DYNLT3, EEF1D, EHMT2, EIF2AK2, EMP1, ENOSF1, ERGIC1, ERH, ERLIN1, ESRP2, ETV4, EVL, EZH2, F2RL1, FAM13A, FAM20C, FAM3C, FCER1G, FIS1, FNDC4, FSAF1, FST, FZD2, GABBR2, GALNT1, GBE1, GCC1, GCLM, GDF3, GEMIN6, GFM1, GFOD1, GGH, GIT2, GJB1, GLB1, GMFB, GNL3L, GOLT1A, GOT2, GPNMB, GSTA3, GSTT2, H2AZ1, H2AZ2, H4C5, HES2, HIPK2, HLA-C, HLX, HMG20A, HMGB2, HMGCR, HMX2, HNRNPA1, HRG, HSPD1, HTATIP2, HTRA1, IFI16, IFT20, IFT46, IGF2BP3, IL18, IL2RA, INHBA, INPP1, INSIG1, INTS10, IRS2, ISCU, ITGAE, ITGB4, ITGB6, KCNN4, KDELR3, KEL, KIAA1143, KIF4A, KLF3, KLRC2, KSR1, L1CAM, LDB3, LIFR, LIMA1, LIPA, LRRC41, LRRC8D, LRRN1, LSG1, LSM6, LTA4H, LUC7L, LYSMD3, LYZ, MAP6D1, MAZ, MCM3, MCTP1, MCTS1, MEIS1, MEP1A, METTL5, MICAL2, MID1, MKI67, MKRN2, MPPE1, MSH6, MTMR2, MXD4, MYB, MYCN, MYH3, MYL4, MYLIP, N4BP2L2, NAA15, NAAA, NACAD, NATD1, NCAN, NDC1, NDUFAF3, NEFM, NEK4, NEK6, NFKB2, NKTR, NMU, NPPA, NRARP, NT5DC2, NTNG1, NTNG2, NUDT5, NUF2, NXF3, OGT, OPN1LW, OR10A6, OR1L1, OR2T35, OR3A1, OR7C2, PAEP, PARVB, PAWR, PCBP2, PFKFB4, PFN2, PGAP1, PHF21A, PHF7, PITX2, PKIB, PLA2G4A, PLCG2, PLEKHA1, PLK3, PLPP3, PLS3, PLXND1, PMAIP1, PNN, PNPO, PNRC1, PPFIBP1, PPIC, PPP2R3A, PPP3CC, PRKCH, PRKD1, PRKDC, PRNP, PRPF40A, PSMA4, PSMC3IP, PTPN21, PTPRC, PTPRCAP, PTPRU, RAC1, RANBP9, RASSF5, RBM38, RETREG3, RHOBTB3, RNF114, RNF214, RPL23, RPL28, RPL34, RPL5, RPLP1, RTRAF, RYR3, S100A3, SACK1G, SCGB1D2, SEPHS2, SIL1, SKIC8, SKP1, SLAMF1, SLC12A2, SLC1A2, SLC25A4, SLC26A6, SLC35A3, SLC44A1, SLC67A1, SLK, SMAD5, SNRPD2, SORL1, SOWAHD, SPARCL1, SPPL2B, SRF, SRPK1, SRSF3, SS18, STAC2, SYCP1, SYT1, SYT2, SYTL1, SYTL2, TACC3, TARP, TBC1D1, TCEAL1, TCF15, TCF20, TCN1, TFAP2A, TFPI, TGM2, TIA1, TIMP2, TLR6, TMED10, TMEM50B, TMUB1, TNFAIP3, TNFRSF11A, TNFSF13B, TNPO3, TOMM40L, TOMM70, TOP2A, TRPV2, TSHZ1, TSPYL5, TTC7A, TVP23B, UBE2Q1, UCKL1, UCP2, UFC1, UGCG, UGT1A9, UNC45A, USP33, WDR90, WNT6, YBX3, ZBBX, ZC3HC1, ZFHX3, ZFP1, ZMYND11, ZNF613, ZWILCH

Column: ADVS-8-2101458-s006.xlsx-S_Table_8_1_TCGA-Unnamed_295
Caption: Supporting Table 8.1  Click here for additional data file
Genes (345): ABCE1, ACSL1, ADAMTS1, ADM, AGO2, AGPAT2, AHNAK2, AKR7A3, ALOX5, ANKRD52, ANXA2, AP1M2, AP3S2, APH1A, APOBEC3B, APPL1, ARF4, ARFGEF1, ARHGAP28, ATF3, ATG7, ATL1, ATP1B1, ATRX, ATXN3, AURKB, B3GAT3, BIRC5, BLOC1S1, BTG2, C1orf54, CALML4, CALR, CARHSP1, CBX3, CCDC28A, CCNE1, CCT5, CD27, CD81, CD8A, CDC14B, CDC42SE2, CDKN2B, CDYL, CELA1, CENPT, CES1, CFAP45, CFAP97, CHCHD3, CITED4, CNTN2, COL11A1, COL11A2, CPNE5, CRB1, CRHBP, CRIM1, CSTF1, CTDSPL2, CXCL9, CXCR5, CYB5A, CYB5R3, CYP20A1, CYRIB, CYS1, DARS2, DBN1, DCAF8, DDIT4, DDX17, DDX21, DEPTOR, DERA, DHX29, DKK3, DLX2, DLX5, DMAC1, DPEP1, DPH6, DTYMK, EGFLAM, EIF1, EIF4G1, ELF2, ELOVL2, EML2, ENG, EPHA3, ETV6, EXOSC8, EXT2, FA2H, FABP3, FAM110A, FBLN2, FBLN7, FBXO9, FCGR2A, FHIP2A, FIMP1, FLT4, FMN2, FOXP1, GEM, GLCCI1, GLMN, GLTP, GMNN, GOLIM4, GOT1L1, GOT2, GPR137B, GSTT1, GTF2I, HACL1, HAGHL, HDGFL3, HEBP1, HELLS, HLA-DMA, HLA-DRA, HLA-DRB1, HSPA9, HSPB8, HTRA1, ICA1L, IDH3A, IGFBP4, IL11RA, IL15RA, INTS1, IRF8, ITGA6, ITGB1BP1, ITGB8, ITM2A, ITPRID2, JAM2, JPH1, KDSR, KERA, KLHDC9, KNG1, KRT19, KRT32, LAMP3, LAPTM4B, LCE3D, LDHB, LGALS1, LIG1, LMNB2, LMO1, LRIF1, LRRC10B, MAD1L1, MAGEA4, MCM4, METTL1, MFSD6L, MRPL40, MRPL52, MRPS2, MT1G, MT1H, MTA1, MYH6, NAA15, NAA16, NARS1, NBEA, NBL1, NCAM2, NCOA2, NDUFB8, NETO2, NKIRAS2, NLRC4, NNT, NOAZFP, NPAS1, NR2F6, NR3C1, NRAS, NT5C3B, NTRK3, NUDT7, OASL, OCIAD1, OR1J2, OR1L4, OR3A2, OR7A5, PAFAH1B1, PCBP4, PCLAF, PCM1, PCP4, PDE4D, PDE8B, PGP, PHGDH, PHLPP2, PHYKPL, PINK1, PIP4P2, PKP1, PLA2G4A, PLAUR, PLG, PLK1, POLH, PON2, PPARA, PPAT, PPIH, PPP2R2D, PPP4R3B, PRKACA, PRKCI, PRKRA, PRR13, PRRX1, PRSS35, PSG3, PSMB3, PSMF1, PSMG1, PSPH, PUS7L, RAB1A, RABGEF1, RACGAP1, RAD1, RAD50, RAP2A, RASEF, RBM14, RECQL4, RGR, RHBG, RHOQ, RNMT, ROCK2, RPL29, RPL35, RPS5, RPS6KA5, RRP7A, S100A11, S100A8, SASH1, SCAF8, SCGB1A1, SDHAF1, SELENOI, SERPINH1, SFRP4, SGO2, SH3YL1, SIDT2, SKP2, SLC12A8, SLC1A1, SLC25A33, SLC2A2, SLC35A1, SLC35A5, SLC39A14, SLC3A2, SLC43A3, SLC46A3, SLC47A1, SLCO4A1, SNRK, SNX19, SNX2, SOS1, SPZ1, SQLE, SRP68, SRSF1, SRSF3, SS18, SSR2, STAMBP, STAT1, STOX2, STXBP6, SYT1, TADA2A, TAF9, TBCCD1, TCEAL1, TCF25, TCP10L, TEAD1, TENT5A, TFF1, TGIF1, THOC3, TIGD5, TMEFF1, TMEM179, TMEM63A, TMT1A, TNFSF15, TOP2A, TOR1B, TPX2, TRAF3IP3, TRIM66, TRIO, TRPV2, TUBD1, UBA3, UBAC1, UBE2V2, UBL3, UBL7, UCP1, UPB1, UTP3, VAMP4, VAT1, VCAM1, WARS1, WEE1, WRN, YWHAZ, YY1, ZC2HC1C, ZCCHC3, ZNF106, ZNF239, ZNF385B, ZNF442, ZNF510, ZNF711, ZRANB3, ZSCAN21

Column: ADVS-8-2101458-s006.xlsx-S_Table_8_1_TCGA-Unnamed_296
Caption: Supporting Table 8.1  Click here for additional data file
Genes (353): ABCB10, ABCF2, ABHD10, ACD, ACLY, ADD1, ADH5, ADIPOR2, AGAP2, AIFM1, AKAP7, AKAP9, AMD1, ANXA3, APOLD1, APRT, ARHGEF18, ASCL1, ASS1, ATOH8, ATP5PD, ATP6V0A1, ATXN1, AZIN1, BABAM1, BACE2, BAIAP3, BEGAIN, BEX4, BLK, BLOC1S1, C1QC, C3orf52, C4orf33, CAP1, CBX3, CD302, CDK5RAP2, CDKN1B, CDYL2, CENPM, CEP135, CGN, CHEK1, CHST12, CHST7, CIP2A, CLCN2, CLDN10, CMA1, COA5, COL1A2, COX5A, CPD, CRABP1, CRLF3, CRLS1, CSMD3, CSRNP3, CTBP1, CTSD, CTSS, CYP2S1, DFFA, DHRS9, DHX30, DHX40, DKC1, DPF1, DPYSL5, DST, DUSP10, DUSP12, E2F3, ECI1, EFEMP2, EIF4A3, EIF4E2, EMC7, ENPP2, ENTPD8, EPB41L2, EPB41L3, EPHB3, ERGIC2, EVI2B, EXOC3L4, F2R, FABP3, FASTKD1, FCAR, FGF13, FGFR4, FGG, FKBP7, FMN1, FNBP4, FOXE1, FOXO1, FRMD6, FSCN1, FSTL1, FUNDC1, FXYD1, GABRR2, GAL3ST1, GALNT13, GAREM1, GART, GATAD1, GCA, GCC2, GDPD1, GHRH, GINS1, GINS4, GJA3, GLRX5, GPC1, GPR137B, GPR39, GPRASP3, GSR, H2AC25, H2AZ1, HAT1, HDHD3, HLA-DMB, HLA-DQA1, HLA-DRA, HLF, HNRNPA1, HNRNPA3, HPDL, HSPA5, HSPA8, HTR4, HTRA3, IFI27L2, IFITM1, IGF2BP1, IGF2BP2, IKZF2, IL21R, INPP5A, IQGAP2, IQSEC1, ITGA10, ITGB8, JCAD, KAT2A, KCNB2, KCNC4, KCNF1, KCNH6, KDELR3, KDM4B, KHK, KLF10, KLF3, KLF7, KLF9, KLHL2, KLHL6, LITAF, LONP1, LPCAT1, LRRC27, LRRC28, MAFG, MAPK14, MASP1, MCF2, MCM10, MCM7, MICB, MMP13, MMP9, MOB3B, MPZL1, MRPL34, MRPS31, MSI2, MST1R, MTF2, MTHFD2L, MUC1, MXD4, MYOT, MZB1, NAT1, NBEAL2, NCK1, NCOA2, NEK8, NISCH, NOP56, NPR2, NR1D2, NSG1, NUP37, OR10A5, OR7C1, OR8U8, ORC6, OSBPL8, OSBPL9, PACC1, PACSIN2, PAPSS1, PARP10, PARP2, PAXX, PCCB, PCOLCE, PDCD2, PDE4B, PDGFRA, PDS5B, PDZD2, PEMT, PEX19, PKP4, PLEK, PLPP3, PLXNB2, POLQ, PORCN, PPM1H, PRDM1, PRICKLE2, PRKACB, PRPF40A, PSD2, PSMC6, PSMD11, PTGDS, PTPN13, PTTG1, PTTG2, PUM1, QKI, RAD51C, RBMS2, RBP4, RCBTB2, RCSD1, RHO, RMND5B, RNASE1, RNF170, RNPEP, RPL10, RPL31, RPLP0, RPP40, RPS15A, RPUSD1, S100A9, SAA1, SCO1, SDC1, SEC61A2, SELENOM, SERPINA3, SF1, SGK3, SHTN1, SIRT3, SLC16A14, SLC17A5, SLC1A2, SLC22A11, SLC22A14, SLC22A5, SLC23A1, SLC2A4, SLC35G2, SLC60A1, SLC7A7, SLCO4A1, SLF1, SMAP2, SMARCD3, SMC1A, SMCHD1, SNCA, SNRPN, SOD3, SORCS3, SPINT1, SPR, SRM, SRPK2, STAT5A, STBD1, STK17B, STMN1, STX12, STXBP6, SUB1, SUZ12, TAF11, TASOR2, TBX21, TCEAL3, TCF7L2, TCN2, TENT5C, TIPARP, TKT, TM7SF3, TMC8, TMEM100, TMEM245, TMEM259, TMEM69, TMEM80, TOR3A, TOX, TPR, TRAPPC1, TRIR, TSPAN4, TTC9, TUBB2B, TUBB3, TWF2, UBA6, UBE2D1, UBE2K, UBE2W, UBE4B, UFSP2, UGT2B10, UGT8, UHRF1, USP7, UTP25, VAV3, VKORC1L1, WARS1, WBP2, WEE1, WNT1, WWC1, YKT6, ZACN, ZNF24, ZNF317, ZNF556, ZNF564, ZSCAN22
